Paper: PMC6888160
Source: Rummagene, which extracts columns of genes from supplementary tables. Genes are given as human symbols even where the study used another organism, and not in the table's order.

Column: ijms-20-05767.nxml--Target_Gene_Signaling_Pathway
Caption: and miR-30 family members [99,112]. Additional proposed androgen-regulated microRNAs—yet not intensively studied—are given in **Table 2**  Androgen-regulated microRNAs (AndroMiRs)KRAS; CMYCIGFR1PBX3SRCTCF7ZBTB46ATG7-SUZ12; RAB13;SC4MOL; PSAP;ABCA1PDCD4TGFBR2ESR1LAMC1PTENPHBABCA1; PDS5BMAP2K4TFPIαMcl-1AR, IGF1TET2NSEBTG2MMP13Ezh2CYP2D6ARBak1NCOR2CDC2L5; PTPRK;RB1CC1; CPNE3ROCK1, ROCK2MMP11, RBAKKDM2A, KDM4A;KDM5B; KDM7A;MED1HIF2αCAND1ARRDC3VEGF-c;HIF2αAR; YB1AJUBAZEB2XRN1TSLC1IQWD1ADIPOR2NRAS, PRAME,CUL4B, PFKMB2LAPβ-Catenin
Genes (29): ADIPOR2, BTG2, ARRDC3, PDCD4, NCOR2, AR, ATG7, ESR1, CAND1, MAP2K4, TCF7, ZBTB46, PBX3, TGFBR2, CADM1, ZEB2, CYP2D6, PHB1, XRN1, SRC, FCGR1A, DCAF6, TET2, MMP13, AJUBA, LAMC1, MCL1, PTEN, ENO2
